Paper: PMC4264947
Gene lists read by software from the paper's tables and supplementary files (Rummagene). Names were converted to human gene symbols, whatever the organism studied; row order is not kept.

Column: pone.0115144.s002.xlsx-Table_S3-Figure_S3_EMT_associated_genes_that_correlate_with_response_to_GLSi
Caption: selected for analysis using BPTES, 44 have been classified as NSCLC (S1 Table in **S2 File**)  Combined file of supporting tables. (XLSX)  Click here for additional data file
Genes (14): BMP4, COL5A1, VIM, CLDN4, CDH1, ZEB1, SMURF2, WNT2B, COL5A2, CCN2, FGFBP1, WNT8B, TGFB1, CLDN7
